Paper: PMC11004149
Source: Rummagene, which extracts columns of genes from supplementary tables. Genes are given as human symbols even where the study used another organism, and not in the table's order.

Column: 41467_2024_47429_MOESM1_ESM.docx-4-Antigen
Genes (6): CD4, CD69, CD8A, CTLA4, IL2, TNF
